Paper: PMC12607347
Source: Rummagene, which extracts columns of genes from supplementary tables. Genes are given as human symbols even where the study used another organism, and not in the table's order.

Column: cancers-17-03460.nxml-Table_1-Biomarker
Genes (6): MMP15 MMP14 MMP2 MMP3 MMP9 MMP10

Column: cancers-17-03460.nxml-Table_2-Biomarker
Genes (5): MMP2 MMP15 MMP3 MMP10 MMP14
